Gene lists read by software from the paper's tables and supplementary files (Rummagene). Names were converted to human gene symbols, whatever the organism studied; row order is not kept.

Genes (371): GGCT, RPS3, HAL, RBBP4, UBB, PLBD1, EFTUD2, H4C1, EIF4A3, RPS11, CCT7, LUC7L2, RPL5, RPL14, DDX20, RPL24, TF, OBI1, SERPINB12, ILF3, RFC3, SERPINB1, CSNK2A1, TRAFD1, DDX46, PRKRA, HSPA1A, PABPC1, RAD18, ZFP36L2, HSPA8, PHGDH, ATXN2L, CASP14, BPIFB1, RPS8, HNRNPC, PSMA7, BAG2, RPLP0, LYZ, PIP, SMN2, BRAF, PKM, G3BP2, LARP4, MRPS22, GIGYF2, DDB1, RTRAF, FXR1, TNRC6B, YBX3, NUP54, PPP3CA, P3H3, SERPINB3, RPS25, C3, AMOT, LUC7L3, DAP3, IGF2BP1, PRPF4, KLC2, TKT, RPL19, SRSF3, JUP, TRIM24, FLG, TIMM50, MRPS35, EIF6, CDC5L, EXOSC1, RPS9, TRIM4, LCN2, PUM1, DHX30, AGPS, RBM17, ENAH, SRSF9, CNOT4, RPS6, DSC3, RBM25, HNRNPK, TARDBP, YTHDF2, GTPBP3, LRPPRC, ANXA3, TCF25, HNRNPU, RPL23A, HNRNPDL, ZC3HAV1, PDHB, RTCB, FGB, LSM12, HP, EXOSC9, UPF1, CAT, RAVER1, MCM7, SYNCRIP, RPL31, SF1, UBC, KPRP, SNRPB2, SERPINA1, ALDOA, VIM, LRCH2, IGF2BP3, RBM14, RRP1B, ABCE1, SBSN, ALOX12B, DNAJA2, RPL30, P4HA1, TPI1, SRSF2, AIFM1, DSC1, PRB3, FXR2, FABP5, EIF3I, SF3B3, RPS14, PPP1CA, ANKRD40, RPL18, RPL15, EXOSC8, SMC3, CCT6A, HSPD1, RPL3, NVL, RAF1, RFC5, MOV10, ABCD3, RPL13, CEP55, DDX3X, S100A7, RPL26, CCT2, CCHCR1, OSBPL3, TNRC6A, FLG2, CAPRIN1, DHX9, SRSF7, RPL23, HNRNPA2B1, RAN, TRA2B, COL1A2, CCT8, ILF2, HSPA5, LOC102724594, RPS5, CALM3, SCYL2, U2AF2, RPS26, YTHDF3, SLC25A5, BLMH, TRIM32, RBMX, SNRPB, NUDT21, RPS2, HNRNPF, DSG1, EIF3B, DSP, RPL7, PNP, HNRNPA3, HELZ, DHX36, ATP2B1, CCT4, SRSF5, ELAVL1, SNRPA1, CLPX, CCT5, HSP90AB1, GEMIN4, RPL10, ANXA11, ECM1, MRPS2, HELLS, TIMM44, COL1A1, DPM1, S100A9, SNRPD2, HSP90AA1, SAMHD1, ARAF, CTSD, ZCCHC3, FAM120A, ARG1, YBX1, RPL18A, ENO1, RPS16, IGF2BP2, G3BP1, RFC4, SF3B1, RPL17, GEMIN5, KHSRP, TUBB4B, RO60, RPS4X, CTPS1, PPP3CB, MTMR3, EXOSC4, TUBB, RNF187, RPL7A, RPL22, RPS3A, SRSF1, KIF5B, PKP1, ATP5F1B, RPL4, ANXA2, SMN1, PRRC2C, ZG16B, NUCLEOLIN, SRSF6, DNAJA3, RPS20, RPS27A, GAPDH, MRPS27, RPS18, ANXA6, PRDX1, GPRASP2, RPS23, SNAP47, RPL11, RPS19, MUC5B, RPLP2, S100A8, RBM39, PRSS3, ALB, PCBP1, RPL9, PSMA4, CEP170, FGG, CTSA, PGAM5, TGM3, CALM1, IRS4, CAMK2D, HRNR, RPL27A, CSTA, RPS17, RPL6, EIF4E2, RPSA, PABPC4, EEF2, SNW1, HNRNPA1, WDR83, TGM1, MRPS18B, DIS3, DCD, DDX17, ABCF1, LTF, STRN3, MYLK2, CCT3, RPL10A, FUS, CDSN, CHERP, SNRPN, HNRNPM, STAU2, HSPA9, ANXA1, RPL12, EXOSC2, DHX15, RPS24, SNRPD1, OSBPL11, MYH9, STAU1, TAF15, CPNE1, TCP1, PRPF19, RPL27, LDHA, AZGP1, RPP30, RPS10, HAUS6, SMG7, PRPF3, RFC2, HNRNPH1, RPL17-C18orf32, PCBP2, PUF60, CPSF6, RPS27, SUB1, EXOSC10, DNAJA1, U2AF1, MATR3, UBR5, ZCCHC8, MTFR1L, NPM1, PIGR, DDX1, RPL8, AMBRA1, EEF1A1, YWHAZ, DDX5, HSPA1B, DDX41, RPS13, PDHA1, NTPCR, TRIM28, RPL28, NUFIP2, CALM2
Column: 41420_2024_2057_MOESM4_ESM.xlsx-Rep1_G5_1-739-Name

Genes (194): PUM1, SRSF1, ZCCHC3, RAVER1, HRNR, PABPC1, U2AF1, DHX36, MOV10, PABPC4, CCT2, CDC42, SMC3, DSC1, HSPA8, KIF5B, PRSS2, AIFM1, CALM3, PUF60, CAPRIN1, ZC3HAV1, RPL31, NSMCE2, UBB, H2BC5, SMG7, MAGED1, RPS27A, KPRP, MTMR3, LOC102724594, DIS3, DDX17, RPL7A, ILF2, ATP2B2, LUC7L2, GIGYF2, CCT3, CAT, KLC2, DDX3X, SERPINB3, RPL23A, PRSS3, H2BC18, NVL, ALB, RPL30, TUBA1B, CALM2, SERPINB4, H2BC12L, RPS3A, RBM25, H2BC11, ELAVL1, H2BC17, UPF1, RPS23, G3BP1, YWHAZ, FMR1, H2BC4, RPS14, DSP, RFC3, HSPA5, HNRNPA3, HSP90AB1, VIM, MTFR1L, RPL7, RPS19, DDX20, LRPPRC, RPS9, FXR1, SMN2, TCP1, MYLK2, RPS2, TGM3, HSPD1, RPL4, CPA4, TRIM28, CTSD, ATP2B1, CCT7, SALL2, EEF1A1, ATP2B3, SMN1, MATR3, RPS8, H2BC13, FAM120A, CCT5, DOCK7, HSPA1B, HNRNPK, RPL8, NUCLEOLIN, CCT6A, YTHDF3, NTPCR, YTHDF2, IGF2BP1, FXR2, YBX1, PPP3CA, CCT8, SUB1, HNRNPA1, TUBB, CCT4, RPS20, H2BC12, RPL26, IGF2BP2, BAG2, DHX15, DDX41, ANXA1, SF3B3, CSTA, GAPDH, HSPA1A, RPS16, RPL12, DDX5, H2BC21, CAMK2D, H2BC9, GEMIN5, IRS4, RPS3, JUP, ATP2B4, IGLL5, LOC100996750, CEP170, CASP14, AZGP1, PIP, SNAP47, BCLAF1, SNRPB2, RPL28, CLPX, AMOT, TARDBP, H2BC3, H2BC14, YBX3, RPLP0, IGF2BP3, H2BC15, PRRC2C, RPL5, ENO1, DSG1, RPL23, DCD, SYNCRIP, SRSF6, TF, ANXA6, RPL18A, COL1A1, ATXN2L, TNRC6A, HNRNPH1, SF3B1, DHX30, UBC, CALM1, ENAH, DHX9, UBR5, HP, STAU2, PPFIBP1, TUBA1C, RPL10, CCHCR1, TRIM24, RPL11, NUFIP2, HSPA9, FLG2, HNRNPM
Column: 41420_2024_2057_MOESM4_ESM.xlsx-Rep2_G5_1-739-Name

Genes (571): PSMD3, SMN2, HAUS3, CSNK2A3, PSMD2, TGM3, DNAJB1, RPS14, PSMA7, EIF3B, SNRPG, SNRPE, SKP1, RPL30, S100A7, MRPS26, RPS12, RPL21, GARRE1, H2AC6, PJA1, RFC4, RPS27A, CCT7, RPL3, RPS15, RING1, UTP3, SART3, MARCKS, ZFR, MSI1, TRIM28, KCTD3, TF, SSB, CAPRIN1, RCN1, RPL27, TUBGCP3, RAB11FIP1, CALM2, HNRNPH2, CALM1, PFDN2, MRPS27, NIFK, MPHOSPH9, RPS5, IGF2BP3, ANKRD17, HSPA5, RPS3A, S100A9, MOV10, CTSD, ZBTB10, SEC13, GTF2I, MAPKAPK5, EXOSC5, VIPAS39, APOD, H2AX, KIF2C, LARP1, SNAP47, SRSF1, RPLP2, RPL24, SNRPD1, GIGYF2, PCBP1, PRDX2, RPL12, PPP3CA, RPL22, H2AC18, SYNCRIP, PFDN5, RPL9, EEF1D, RPS26, QARS1, PSMB4, TBL1XR1, HAUS5, MRPS22, CNOT4, MCM2, PRRC2C, HBG1, FMR1, BYSL, IGF2BP1, HSD17B12, PUM1, LONP1, PIGR, SFPQ, BCR, S100A8, RPS19, VASP, IMP3, MRPS9, MRPS18B, U2SURP, PRSS3, H2AC4, PTCD3, SALL2, CDC5L, TCF25, DNAJB4, MTA2, RPLP0, DDX18, HADHB, GPATCH8, CASP14, GATAD2B, JUP, ROCK1, TTK, EXOSC9, MTDH, RPL17-C18orf32, SF3B1, LOC102723407, POLR2B, EIF3CL, NSF, ELOB, SERPINB7, PSMC2, PES1, PRSS1, DYNLL2, RPS21, RUVBL1, RBBP4, HSP90AA1, SNRPF, FUBP3, GSTP1, DCD, TXN, MRPS35, HSPB1, RFC1, RPL14, DSG1, POLR1C, ZBTB11, ATP5MF-PTCD1, AGAP3, SRPRB, CTNND1, DYNC1I2, SART1, NBR1, GEMIN6, DHX30, AMY1B, ELAVL1, STRN, DOCK7, TP53BP2, HDAC2, EPRS1, HBG2, YBX3, HSPA1B, CAMK2D, YTHDF1, STRN3, RTRAF, CCT4, PIAS1, FUS, ACTG1, SNRPB, GEMIN5, CLTC, ANXA7, LARP4B, TSLIG3B, RBM14, DYNC1LI1, CEP55, LDHA, FABP5, ANXA2, MRPS11, H2AC25, DDX17, LCN2, EXOC7, DSC3, BPIFB1, PSMD1, PRPF6, RPL7A, DDX23, MCM7, SNRNP70, SERPINB12, ALB, GEMIN2, GOLGA3, EIF4ENIF1, PRKRA, RPL28, HNRNPC, CCDC85C, UBAP2L, SERPINB3, BPIFA1, SDE2, ANXA1, APBB1, HRNR, SF1, EXOSC10, EFTUD2, NUCLEOLIN, WTAP, STRAP, RPS7, YBX1, RARS1, H2AC20, KDM1A, HNRNPH1, PSMA5, PRPF31, RAVER1, RDH13, DHX9, RPL31, SRI, CCT6A, RAB11FIP5, RPS17, DRG1, TIMM50, YTHDF3, RACK1, PSMD12, SMC4, LTF, ARL1, SCGB1D2, CCT3, SNRPB2, MTFR1, CSNK2A1, NONO, RPS18, HNRNPD, ATXN2, HBB, RPL15, ARHGEF1, PFKM, ZNF346, DNAJB6, PPFIBP1, DDX41, RBMX, EIF3D, ILF3, ARG1, CHEK1, TRIM32, XRN2, HNRNPF, MYLK2, RPL7, RPS15A, OSBPL9, EXOSC7, H2AC14, CHLSN, SNRPA, UPF1, MTFR1L, HAUS8, NTPCR, FLG, MAGED1, SBSN, RPL18A, MRM3, GTPBP4, SRSF5, GTF2F1, MBD3, LRRC59, EEF1A1, HSPD1, AMOT, RPS20, DNAJA1, NCAPD3, KLK7, AIFM1, RPL13A, HNRNPK, TKT, RBM39, PRPF19, HNRNPA3, PGAM5, PSMA1, U2AF2, TPD52L2, ILF2, SPICE1, ABCE1, EIF3C, YTHDF2, GAPDH, TUBG1, SNRPD2, RPL10A, HSPE1-MOB4, KLC4, SRSF7, NCCRP1, NCAPG2, FAM120A, STAU1, IMP4, ANKHD1, CCT5, CCT2, CDK9, CAMK2G, CPNE3, PSMC3, RPS11, G3BP1, PSMC5, LRCH3, SMG5, RPL6, NAT10, PSMC6, PABPC1, PIP, RPL26L1, HNRNPA1, DDX5, KDM3B, GEMIN4, MRPL12, ZG16B, TUBB, RFC2, NKAP, TARDBP, HP, NUDC, RPS9, HSPA9, RPL18, CPSF6, TCF12, RPL11, LCN1, RPS10, FBRS, HSPA1L, GSDMA, MRPL37, CKAP5, HNRNPU, TRA2B, MTREX, RBM17, CLPX, CTPS1, STIP1, RPL8, TAB1, PRPF4, MATR3, H2AC7, CALM3, HADHA, NVL, ENAH, P3H3, THRAP3, FKBP8, BAG2, DDB1, MRPS31, DSC1, RPSA, BLMH, EIF4E2, ACTB, MRPS6, TFRC, RCOR1, TRIM11, ITPKC, PSMC4, SMG7, RPL26, RPS2, ZBTB21, EXOC4, MRPS15, GEMIN8, DHX15, RPL23, ATXN2L, SLC25A5, HNRNPUL1, SF3B3, PEBP1, KLC2, PHGDH, H2AC12, RPL17, PFKL, LOC102724971, EIF4G1, GGCT, TPI1, RPL23A, RPS25, RPL4, AKAP8L, RPL13, IRS4, HBA2, TBL1X, LRCH2, DDX1, AMY1C, DARS1, KLC1, RPS13, HNRNPM, DDX21, LUC7L2, PRDX1, H2AC11, MRPL11, HNRNPUL2, DSP, MRPS23, PCBP2, HNRNPH3, RPL38, AZGP1, U2AF1, MOGS, CEP170, CSNK2B, RCN2, RPS16, CTSB, RPS4X, RAVER2, ESS2, TGM1, ZCCHC8, RPS8, SRSF3, IGF2BP2, KHSRP, ALOX12B, MTMR3, HSP90AB1, HAL, PIK3R2, GPRASP2, CCT8, UTP14A, VIM, NOM1, CLINT1, AMY1A, DNAJA3, CDC73, RPL36, NOC4L, H2AJ, HAUS4, EIF3E, RPS23, PPP1CA, RAN, ARNT, SF3B2, RBM10, H2AC21, DIS3, OBI1, P4HA1, CAT, FIP1L1, DHX36, RPL27A, NCOA2, CSTA, SERBP1, UBR5, ZCCHC3, CKAP2, SMN1, RPL10, HAUS7, KIF23, DDX3X, ENO1, RPS6, PKM, PSMD11, PSMA8, CPA4, FLG2, NUDT21, CPSF7, DDX20, ZNF281, DAP3, S100A14, H2AC1, ZWINT, STRN4, ANKRD40, SMC2, ARHGEF2, MASTL, KIF5B, MRPS2, PRPF3, SERPINA12, RPS24, LRPPRC, NOP9, HNRNPA2B1, NUFIP2, DYNLL1, MRPS10, VCL, MRPS7, STAU2, HAUS6, TCP1, PUF60, SCYL2, RPS3, TRA2A, DNAJA2, SECISBP2, RO60, H4C1, PABPC4, RTCB, EIF4E, MAP7D1, MOB4, ESF1
Column: 41420_2024_2057_MOESM4_ESM.xlsx-Rep1_G5_1-1287-Name

Genes (642): INF2, AKAP8L, TCOF1, LACTB, RCL1, IARS1, CEP170B, KIF1A, HNRNPK, HSPA1A, RPL27A, SCYL2, MYLK2, PIGR, PDLIM7, ALB, YTHDC2, DHX15, HNRNPM, RAE1, PABPC1, TARDBP, RPL18, HNRNPAB, PKM, HNRNPA3, KLC1, PSMC5, SRPK2, TUBB, IRAK1, HSP90AA1, PRKD3, SRSF9, IGF2BP3, LTV1, ANKHD1, GTF2I, KIF23, EEF1D, ZC3HAV1, ITPKC, NUP54, HP, NVL, CSTA, MYCBP2, EIF3C, FXR2, ACTBL2, NSUN2, ZNF326, HNRNPF, HNRNPA2B1, SRC, TTK, ZBTB21, MRPS23, DDX17, WDR6, RPL9, RPL23, CHERP, IGF2BP2, SPICE1, ARHGEF7, EXOSC8, HELZ, GTF2F2, TUBA1B, DHX30, CASP14, SMG7, APOD, CPSF6, FABP5, TCERG1, SNRPB2, NACC1, DNAJA2, BOP1, LIMA1, GEMIN5, ACTR3, MYO9B, HIRIP3, ACTR2, ANXA2, UPF1, WBP11, STK3, STAU1, S100A7, MARK2, SNRNP200, RPL34, EMD, DSP, EPB41L5, PTPN13, RPS20, KLC2, TOP2A, EFTUD2, CTTNBP2NL, ATP1A1, PLRG1, EIF3D, RPL36A-HNRNPH2, IMMT, GGCT, PIAS1, RFC2, SFTPA1, GEMIN6, CLINT1, CNOT4, MARCKS, SF3A1, DNAJA3, RPLP2, CAPZB, AGAP3, METTL16, TIMM50, CTSD, PRSS2, ZCCHC8, OSBPL3, ZNF598, PRPF4, XRN2, NUMBL, CKAP2, ANKRD17, ELOA, SAMM50, SNRNP70, RPS6, POLD1, PUM1, CHCHD3, VIM, NEK1, CKB, MYO1E, TUBG1, PRRC2A, TRA2A, ENAH, MRE11, DDOST, GIGYF2, EIF4E2, ELAVL2, STAU2, GOLGA3, DDX5, LUC7L2, PPFIA1, FUS, COPA, MTA1, RPL18A, OSBPL11, FHOD1, MTA2, RPS24, SSB, ARHGEF2, CNOT12, DDB1, TGM3, AMOT, SMC4, NPHP3, DHRS7B, TECR, ZFC3H1, RPS19, PRPF19, PCBP2, SBF1, CAMSAP3, RPS4X, RBMX, PPP1R12A, MRTFA, RPL8, SMC2, HBB, RPS27, NAV1, PTCD3, GTF3C3, MYO1B, NCOR1, RPL22, RBMS1, GTSE1, RPSA2, TUBGCP6, PRPF3, SUGP1, KCTD3, RPS18, GTPBP4, FAM120A, HSP90AB1, RNF10, RBMS2, YTHDF3, PARD3, EEF1G, ESF1, RNASE3, KHDRBS1, ARAF, EXOSC10, TOR1AIP1, PAN3, GEMIN2, DHX36, ACTG1, EXOSC2, ADAR, CAPRIN1, PIK3C2A, RPL17, HSPA5, MPRIP, ZNHIT2, SEC16A, RBM27, RPL13, JUP, EXOC4, OSBPL8, POLR2B, GEMIN8, PCBP1, ATP2B1, SEC61A1, TAF8, EIF4ENIF1, MYO5A, HAL, PPFIBP1, PAF1, RPL5, HADHB, GOLGA2, G3BP1, PNO1, CPSF1, DEFA1, MYO6, HLTF, KIF5B, TCP1, HSPA1B, MTMR3, SRPK1, SBSN, ZFR, MTMR1, CLASP2, HNRNPA1, CLASP1, LMO7, NTPCR, CTPS1, SRSF8, RUVBL1, HRNR, MSI2, SLC25A11, P4HA1, EIF3I, PSMD3, SLC25A1, PIP5K1A, DEFA3, HNRNPDL, PHGDH, RPS11, DNAJB6, MYL6, STRAP, FIP1L1, U2AF2, YTHDF1, ARFGAP2, PIP, ILF2, SEC13, CEP97, ITPRID2, RPL14, TRIM32, LTF, RRP1B, FLG, GEMIN4, RPSA, EIF3F, RADX, RAB11FIP1, CCAR2, SRSF4, CEP55, FLG2, GPRASP2, LZTS2, CTNND1, RIOK1, BCLAF1, NCAPG2, IRS4, ZBTB10, EPX, RPAP2, HAUS6, RICTOR, SMC1A, PACS1, RPS9, PRKRA, FXR1, GAPDH, RPL12, SLC25A5, OTUD4, CLSPN, NONO, DSG1, DPF2, DHX57, FUBP1, RPL28, CKAP5, YBX3, GNL3, DNAJA1, HNRNPD, SALL2, C1orf35, LRPPRC, VAT1, LRCH3, P3H4, DSG2, RPL24, PPP3CA, CPSF2, CAPZA2, CAPZA1, DSC1, MAP7D3, FLII, CAMSAP2, TRIOBP, MTHFD1, DDX20, RBM22, HDAC2, MCM10, RPL22L1, PCYT1A, TRIM24, MAP4K4, RPS14, TUBB4B, TCF25, MTREX, PRPF6, SVIL, FKBP8, FLOT1, EIF5B, ATP2A2, ANKRD40, TFRC, PRRC2C, RPS5, PARP1, ZFP36L2, RBM10, GATAD2B, ATXN2, DYNC2I2, ALOX12B, RRP15, CCDC102A, PPFIA3, FUBP3, MAP7D1, RPS27A, EIF3H, NUCLEOLIN, BYSL, KIF1B, ZCCHC3, SIK3, GTF3C5, CPNE1, RBM17, PRPF31, NUSAP1, DIS3, RPS3A, RPLP0, NOM1, DDX3X, THRAP3, UACA, EPRS1, PFKP, HNRNPH1, MYL12B, DDX41, MOGS, RPL7, RBM26, EIF4A1, PHF8, CDC5L, SAMD4B, SRSF1, DDHD1, SERPINA1, LRCH2, ELOB, ZC3H15, RBM39, PABPC4, PRKDC, RPL10, RPS25, YES1, RPS13, RPS27L, RPN1, SH3PXD2A, GARRE1, BPIFB1, SCAPER, PFKL, CCT3, MOV10, UBAP2L, HSPA8, PES1, ENO1, SPAG5, CAT, MYO1D, CALM1, TUBGCP3, SART1, YTHDF2, MAGED1, POLD3, PRDX1, DDX21, MATR3, DBN1, CDC42BPA, CALM3, EEF2, IGHMBP2, PHLDB2, PHF6, SPATS2, LYZ, PPP1R13L, ARPC1B, NCOA2, PKN2, MTFR2, SMC3, DDX1, CRTC2, RPS10, UBR5, NCBP3, DHX37, PFKM, RPS3, EXOSC5, DCD, STRN4, XRCC5, U2SURP, ARHGEF18, DRG1, CALM2, GTF2F1, AKAP8, RPS8, RTCB, EEF1A1, HNRNPUL1, DDX23, SSBP1, SMN1, PAG1, SECISBP2, DOCK7, MED1, STRN3, ATXN2L, BCR, MID1, PGAM5, CLTC, ILF3, ABT1, SF3B2, SERBP1, EXOSC7, DYNC2I1, ZNF830, S100A8, RBM14, RPL38, RPS2, RPL17-C18orf32, KHSRP, ADD1, MTFR1L, PRSS3, TF, ESS2, RAI14, SRSF2, HBA1, LONP1, ALYREF, MAGED4, H4C1, ZC3H11A, CLPX, HNRNPC, AZGP1, SUGP2, FNBP4, ZGPAT, TRMT2A, MSI1, YBX1, TRIM4, GRWD1, TAF2, METTL3, RFC1, ERC1, CD59, SLC25A3, MYH9, SMN2, TRIM33, LCN1, MYH10, IGF2BP1, MYO1C, FMNL2, RPL36A, LIMD1, EWSR1, VASP, FHL1, CFAP410, BLMH, MPHOSPH9, NUFIP2, CEP170, HSD17B4, RPS16, RBBP4, OBI1, CDK9, EIF3CL, SERPINB12, SYNCRIP, EIF4G1, TRIM28, RPL11, ELP1, LSG1, ACTB, NCAPD3, PUM2, CACNA2D1, HSPA9, UPF3B, ADD3, RAD50, LARP4B, ABCE1, LIN28B, CORO1C, WNK1, LUZP1, SF3B3, RPL30, S100A9, RPS7, SF3B1, STRN, SFTPA2, RPL4, CPNE3, DHX9, RPS26, CNBP, LOC102723407, DIAPH3, DDX42, CEP78, RASAL2, EXOSC9, XRN1, P3H3, OSBPL6, POLM, SRSF3, KDM1A, SFSWAP, MFAP1, KLC4, DNAJB1, TBC1D2B, MYL12A, EIF3B, CPSF7, MCM7, RPS23, PUF60, GNB2, SUB1, TJP2
Column: 41420_2024_2057_MOESM4_ESM.xlsx-Rep2_G5_1-1287-Name

Genes (390): ALOX12B, GAPDH, ZC3H11A, CPNE1, DDX42, ABCD3, ELAVL2, RBBP4, SSB, PCBP2, RPL9, AP2A2, SRSF1, RO60, MYL6, RFC4, RPS13, H4C1, JUP, TUBB6, H3C15, RPL6, EIF3D, TSLIG3A, DHX36, ANXA2, DCD, HNRNPA3, ILF3, RPL12, KLC2, HNRNPA2B1, HNRNPA1, GEMIN5, ILF2, RPS2, RPL7A, TUBG1, H2AC25, H2AJ, SYNCRIP, SNRNP70, UBAP2L, PPP3CB, TECR, RPS6, SERPINB3, PSMA8, HSP90AA1, CTSD, RBM17, RPS23, VPS4B, S100A7, AP2A1, H2AX, RPL10, UPF1, H2BC9, PFKM, LTF, TUBB, HSPA8, NUFIP2, SNRPB, H2AC21, NTPCR, HNRNPUL1, SRPRB, RPL11, MRPS23, DIS3, GEMIN4, RPL4, RPL3, RPL27, RPL27A, NCBP3, SNRPD2, H2BC3, ATAD3B, IRS4, UBR5, SRSF4, ATP2B1, LYZ, ZC3HAV1, PRRC2C, NCBP1, NPM1, SAMHD1, PUM1, SMN1, YTHDF1, H2BC13, ERH, ABCE1, RPL22, H2BC12L, UBB, BCLAF1, LCN1, RPS10, MSI1, S100A9, YBX3, FUBP3, TUBA1B, ACTC1, SNRPA1, PFKP, CTPS1, DDX1, ELAVL1, RARS1, RPS25, TIMM50, STAU1, MCM7, TAF15, UPF3B, EIF4E2, H2AC11, AP2B1, RPS26, FIGNL1, SF3B2, H2BC17, OSBPL11, RPL17, RPL24, YTHDF2, HNRNPAB, LARP1, SERPINB12, RPS27L, RPS4X, H3-3B, RPS16, SMN2, FXR2, SRSF10, H3-3A, HSPA5, RBM14, TUBB2B, HNRNPDL, CEP55, HNRNPH1, PHGDH, CSTA, EIF4A3, DHX30, APOD, RPSA, G3BP2, H1-3, H2BC11, RPS3, S100A8, RPL17-C18orf32, RPL14, SFPQ, YTHDF3, MYL6B, RPS18, CASP14, SRSF3, UBA52, PSMA7, RPL26L1, TRIM28, UBC, IGF2BP2, SRSF9, RACK1, GGCT, RPL18A, PRPF4, HNRNPC, SRSF6, PRSS1, C1orf35, P3H3, LARP4, SNRPE, GEMIN8, H2AC7, H2BC1, TGM3, LUC7L2, RPS5, RPL30, GSDMA, ALB, ENAH, HNRNPA0, KPRP, DDX17, SPRR1A, RFC2, FAM120A, ZCCHC3, H2BC5, DDX5, EPRS1, EEF1A1, H2BC18, PGAM5, RPL31, TUBB4B, HSPD1, PRRC2A, RPS19, MOV10, SNRPN, AMOT, H3-7, HNRNPR, HSPA1B, SF3B1, DHX9, RFC3, NUCLEOLIN, RPL13, EIF3I, ACTG1, SSBP1, MRPS31, CAT, CALM1, SPRR1B, MRPS27, DES, EWSR1, H3C1, TRA2A, KHSRP, CALM3, BLMH, P4HA1, RPS3A, DHX15, PURA, MARCKS, RPS27A, RPL5, RPL15, CAMK2D, PCBP1, RBBP7, STAU2, CLPX, DDX3X, H2AC14, DAP3, RPL23, RPS9, SLC25A5, P4HA2, DSC1, RPS17, ALDOA, RPS20, STRAP, PUF60, DDX20, FLG2, TARDBP, FLG, CPSF1, RPL18, ARG1, H2AC12, RPL13A, RBMX, EFTUD2, EEF1G, CPNE3, SRSF7, RPS7, SNRPB2, TRA2B, PRSS3, G3BP1, MTFR1L, TCP1, MRPS22, RPS14, PFKL, FXR1, RPS8, EMD, CPSF6, HNRNPK, HSPA9, VPS4A, H2BC12, SEC61A1, GEMIN6, HNRNPU, RAVER1, CEP170, RTRAF, HNRNPD, H2BC21, RPS11, PRDX2, GIGYF2, RPL26, H2AC4, NUDT21, HSPA1A, RTCB, RPL10A, SNRPA, CALM2, HNRNPF, H3-5, VIM, FUS, RPS24, LDHA, H2AC1, H2BC14, ATXN2, CPSF7, H3-4, SEMG1, RPL23A, ACTB, HNRNPUL2, SNRPG, H2AC18, LSM12, H2AC6, RAN, IGF2BP3, MAGED1, PRDX1, HNRNPM, DSP, RPLP0, YBX1, RBM39, CCT5, RPL7, CASC3, FMR1, AZGP1, PRSS2, SRI, FABP5, ACTA1, PIP, EIF4E, RPL19, PABPC4, DSG1, HRNR, PRPF19, PRPF6, HSP90AB1, IGF2BP1, H2AC20, NONO, SBSN, LRPPRC, SLC25A6, MATR3, LRCH2, ATAD3A, DNAJB6, TXN, ATXN2L, U2AF2, H2BC15, KIF5B, GEMIN2, RPS15A, PPP3CA, MYLK2, MRPS9, SF3B3, PABPC1, RPLP2, CAPRIN1, RPS27, THRAP3, ATP1A1
Column: 41420_2024_2057_MOESM4_ESM.xlsx-Rep1_G5_845-1508-Name

Genes (375): FIP1L1, PABPC1, NUDT21, RBMX, MCM7, RPL10, ZC3H11A, FUBP3, ZNF326, RPS27A, DHCR7, CDC5L, AMOT, TUBG1, DARS1, YWHAQ, RTRAF, RPL7, STAU1, FAM120A, KLC1, DHX9, TOR1AIP1, STT3A, DPM1, FXR1, FLG, LONP1, ESS2, TUBB, RPS26, STAU2, PRRC2B, RPS16, AKAP8, ATXN2L, YWHAZ, GSDMA, FXR2, FLG2, HSD17B4, EFTUD2, YTHDF2, TRIM28, RBMS1, ILF2, MAGED2, RPS25, HNRNPD, IGF2BP2, SF3B2, PIAS2, RPS3A, RPS27, SF3B1, TCF25, PRSS3, UBAP2, SLC25A5, CLINT1, CPSF6, SRPRB, SEC13, UBR5, LRCH2, TUBB4B, HNRNPU, EIF3D, RPS15A, UBC, SRSF4, HNRNPK, SCYL2, SMN1, RPL23A, GNL3, HNRNPM, P4HA1, AIFM1, BAG2, PRDX1, ATP2A2, GEMIN5, MTREX, CTSD, S100A8, EWSR1, TUBGCP2, CLSPN, RPL36A-HNRNPH2, RPS9, SYNCRIP, CALM3, RPL8, IRS4, EIF4ENIF1, TUBA1B, DIS3, SEMG1, EXOSC10, NCOR1, P3H3, UPF1, SF3B3, HRNR, NUP54, RTCB, FUBP1, RANGAP1, DDX1, YBX1, KPRP, PCBP2, EIF4E, ZC3HAV1, RAF1, HNRNPA1, HSPA8, AP2A1, RPN1, PRPF4, PURA, YWHAG, SNRPA, ZGPAT, RPL4, RCN2, UBA52, HAUS6, DDX3X, SNRPB, SNRPA1, TBK1, HNRNPC, PUF60, MRPS7, TIMM44, IGF2BP1, FUS, MRPS27, CSTA, CALM1, G3BP1, SRSF9, ZWINT, RBBP4, RAN, RPL22, DDOST, IGLL5, SERPINB12, RPS4X, KIF5B, SLC25A6, ELAVL2, ACTG1, GPRASP2, CTNND1, UBB, PKP2, RFC3, TUBB6, MRPS6, SNRPD2, RAVER1, BCR, DDX17, XRN1, ATP2B1, GAPDH, PIAS1, ADGRL2, RPL36A, HSP90AB1, TCP1, HAUS5, KLC2, SMC4, DSC1, VIM, FMR1, MKRN2, RPS23, RPL17, HSPD1, SLC25A13, SFPQ, STRAP, AP2B1, RPSA, HAUS3, RPS3, CALM2, RPL27A, ABCD3, CEP55, RPL18A, RPLP0, FARSA, TRA2A, ZBTB10, CEP170, RBM14, RPL23, HNRNPUL1, HNRNPF, ALOX12B, RPL27, DNAJA1, TRIM4, ARHGEF1, PPP2R1A, RAD18, HNRNPUL2, TAF15, CCT3, SNRNP70, RPS19, RPS18, LUC7L2, PPP3CA, PUM1, ZNHIT2, RPS13, ANXA2, SIK3, WDR6, SRSF1, CAMSAP2, SEC61A1, CASP14, RPS8, UBAP2L, ALB, HBB, RPL12, COXFA4, PRSS2, TGM1, MRPS22, RPS7, EPRS1, LYZ, CLPX, HNRNPAB, MTMR3, OSBPL11, RPL11, ENAH, SMC2, YTHDF3, YTHDF1, LARP1, SSBP1, HSPA1B, PRPF3, CNOT4, VAC14, RPL24, CPSF7, RPS2, RPL3, RPL35A, RPL5, GEMIN6, TRA2B, KHSRP, ATP1A1, CAPRIN1, TRAFD1, PRRC2A, RPL31, ATP2B4, ABCE1, SRSF6, APOD, HSPA9, RPS14, MATR3, TIMM50, MOV10, NUFIP2, TP53, CAT, RPL26, NDUFAF4, ARAF, GEMIN4, NTPCR, DDX5, GOLGA2, RPL30, OBI1, H4C1, RFC5, LRPPRC, TGM3, TCF12, GGCT, TUBB4A, MRPS28, DDB1, RBMS2, EEF1A1, DSP, YBX3, TCF3, MAGED1, RBM17, SNRPG, G3BP2, TRIR, TUBG2, GEMIN8, PRPF6, RFC2, RPL17-C18orf32, PSMD3, SNRPE, ERH, TARDBP, HNRNPH1, YWHAE, RPS11, AZGP1, SNRPN, LSM12, DDX20, DNAJA3, SART1, ZCCHC3, ACTB, IGF2BP3, RPS20, U2AF1, PRRC2C, PCBP1, KPNB1, TSLIG3A, YWHAB, PPP3CC, SMN2, SMG7, LOC100996750, ILF3, MTMR4, RPS6, SNRPB2, RPN2, ELAVL1, SEC61B, HSPA5, RPAP2, DSG1, PUM2, DHX30, LOC102724594, ATXN2, LARP4B, ATAD3A, GTSE1, HSPA1A, GIGYF2, JUP, DHX15, PABPC4, GEMIN2, RPL14, DAP3, SRSF3, DCD, LRCH3, MYLK2, MTA2, TXN
Column: 41420_2024_2057_MOESM4_ESM.xlsx-Rep2_G5_845-1508-Name

Genes (198): PUF60, YWHAQ, RPL12, SERPINA12, CDSN, SBSN, BLMH, HSPA8, TGM1, HSPA5, AMY2B, RBBP4, TUBB, CLPX, FLG, DCD, PKP1, ANXA6, EFTUD2, LYZ, AMOT, CALM1, GAPDH, DHX9, RPN1, CAPN1, JUP, CTPS1, RAB8A, MATR3, DDOST, PRDX2, RPS16, CLINT1, RPN2, TUBA1B, DDX17, ATP2B1, RPS23, TIMM50, IRS4, P4HA1, ATP5F1A, IGLL5, LRPPRC, DDX1, RPL5, LMNB1, RPS4X, LOC102723407, EEF1A1, MCM7, RPL31, NTPCR, PDHA1, PFKM, RPS19, PHGDH, PSMB2, MRPS23, RAB8B, CALM2, ATP1A1, TUBB2A, SERPINB4, YWHAB, RPL13, HAL, DDX3Y, PFKL, ACTBL2, S100A8, PPP3CB, PIP, RPS25, DNAJA3, ALB, SERPINB12, PRSS2, CSTA, RPL24, UBA52, HSPA9, TUBB3, DSG1, RPL7, RPL22, PRSS3, ARL1, FLG2, PRSS1, PRDX1, ANXA7, RPL27, ARF1, NUCLEOLIN, YWHAG, FABP5, TUBB4B, CAT, ZG16B, CALM3, NCCRP1, HSPA2, HNRNPU, SERPINB3, IGF2BP1, RPS18, RPL14, PKM, RPLP0, NOMO2, CASP14, VIM, RPS3A, KHSRP, YWHAZ, PPP3CA, ILF2, RPL23, ENO1, PFKP, HNRNPK, RPS20, APOD, AZGP1, ATAD3A, HSPA1A, PSMB3, ANXA11, UBB, ARF3, HSPA6, SLC25A5, DDB1, NOMO1, HSPB1, HSP90AB1, NUP54, CTSD, POTEE, RPL11, DDX3X, PSMA4, ALDOA, TGM3, RPS14, ATP2A2, TUBA4A, SDR9C7, ACTB, AMY2A, RPS26, RPS27A, ANXA2, TMED9, HSP90AA1, SLC25A6, HRNR, DSC1, GSDMA, YWHAH, TUBB2B, HSPA1B, EEF2, CYB5R3, CRTC3, DSC3, TUBB6, RFC4, PUM1, AGK, HNRNPA1, HNRNPDL, GGCT, ARF4, HNRNPA1L2, LTF, AMY1A, RAF1, CPNE3, S100A9, DDX5, UBC, RPS3, GEMIN5, H4C1, HSPD1, ALOX12B, MYLK2, YWHAE, NOMO3, PABPC1, SFN, PSMA7, DSP, LCN1, ARG1
Column: 41420_2024_2057_MOESM4_ESM.xlsx-Rep1_G5_845-1508AxE-Name

Genes (289): DCD, RPL14, RPL22L1, TGM1, DSG1, DDX42, GEMIN5, YBX3, NPEPPS, ARF1, DHX15, HSPB1, ALOX12B, RFC5, PPP3CB, RPL31, GEMIN4, LYZ, HAL, SSBP1, RPS27A, CPNE3, CALM3, HNRNPH1, HSPA6, ALDH3A2, ANXA11, LRPPRC, ANXA1, AMY1B, SBSN, RPL24, CPNE1, EIF3B, CCT4, SMN2, RPL27, DHX9, ENO1, UBC, PRSS2, RPL3, PSMA7, HSP90AB1, RPS20, RAVER1, JUP, HNRNPK, CASP14, IRS4, CLPX, PRDX2, UBAP2L, ALB, PDHA1, ACTB, ANXA6, HRNR, RPS11, UBA52, RFC2, CDSN, PFKP, RPS8, PSMC3, RPL13, FLG, PRPF19, PIP, RPL21, SLC25A3, POTEE, HSPA5, SLC25A6, EIF3D, RPS3A, HNRNPA1L2, DDX3X, RAB1B, DSP, DDB1, RPS19, MYLK2, PRSS3, PPP3CA, SMN1, CRTC3, TFRC, DDX5, SERPINB12, PUF60, RPL22, TCP1, EEF1A1, CTPS1, NSF, RPL30, LCN1, ESS2, RPL23, CSTA, ATP5F1A, DDX17, ATP1A1, ATP2B1, TIMM44, COPA, P4HA1, RPN2, TIMM50, RPL7, MTREX, TUFM, SDR9C7, EEF1G, SLC25A13, NONO, RPS5, ATP2A2, GAPDHS, UBB, RFC4, ABCE1, HSPA9, AGK, TUBA4A, ATP5F1B, NTPCR, HSP90AA1, ANXA2, ECM1, ARG1, HNRNPC, FAR1, IGLL1, DNAJA3, IGF2BP1, ILF3, HSPA2, RAN, ACTC1, HNRNPDL, HNRNPF, DDX3Y, HADHB, CANX, YWHAG, MTFR1L, RPL5, TRIM28, ALDOA, EIF3A, HNRNPH2, PUM1, RPLP0, RPL4, DIS3, RPS9, IGLL5, NPM1, CLINT1, RPN1, RPS27L, RPL7A, ACTG1, ZBTB10, ARF4, PTCD3, VIM, S100A8, TUBB, SNRPD1, PIGR, FUS, TUBB6, HNRNPD, RPL23A, TUBB4B, AZGP1, CALM1, RPL10A, PRSS1, HSPA1A, DDOST, PHGDH, EMD, BLMH, XPOT, AMOT, RPSA, PRDX1, H4C1, RPS14, S100A9, DSC1, HSPD1, RAB1A, TBK1, SERPINB3, RBBP4, PKP1, HNRNPA1, STOML2, RPS27, RPS16, FLG2, NCCRP1, RPL15, HSPA8, HNRNPA3, RPS3, RCN2, RAB35, RPL26L1, CAT, PABPC1, RBM14, RPS7, MRPS23, GAPDH, MYL12A, RPL11, RPL12, PPP3CC, GGCT, RAF1, DCAF7, LMNB1, RPS24, AMY1A, PFKL, YWHAZ, CALM2, RPS6, SF3B3, LTF, ZC3HAV1, ANXA7, HNRNPA2B1, HSPA1B, GTF2I, MCM7, RPS4X, ATP2B4, GSDMA, RPS2, TUBB3, ZG16B, MASTL, MYL6, MATR3, DPM1, PPP1CA, PFKM, ATAD3A, MPO, HNRNPM, ILF2, NUCLEOLIN, SSR4, YWHAE, EEF1D, KIF5B, ARF3, RPS18, LOC102723407, SLC25A5, CTSD, FABP5, HAUS6, SCYL2, MRPS27, MYL12B, TUBA1B, HNRNPU, PABPC4, DSC3, TGM3, ENAH, SNRPE, PGAM5, PRPF31, RPL26, RPS26, PSMB5, KHSRP, ASAH1, TXN, FARSA
Column: 41420_2024_2057_MOESM4_ESM.xlsx-Rep2_G5_845-1508AxE-Name

Genes (462): CCHCR1, MOV10, AGAP3, CLSPN, H2AC21, SMC4, SERPINB3, RBBP4, H2AJ, PSMA1, RPL9, SERPINA12, IMP3, YTHDF3, GATAD2B, CEP170, RPL12, MASTL, EIF3L, FARSA, U2AF2, H2AC20, H2AC4, HAUS2, MTFR1, PSMD11, RPS2, CTNND1, NCAPG2, AMOT, PRRC2C, MRPL12, LRPPRC, PSMC2, HAL, CDC73, CTSB, DNAJB1, FLG2, HNRNPD, SERPINB12, RPL17-C18orf32, RPL17, TCF12, HAUS4, UBB, SEC13, NUDT21, OPA1, CCT7, CRTC3, SALL2, RPS10, H2AC1, SCYL2, GIGYF2, MAGED1, VASP, MATR3, HSP90AB1, MRPS2, RPS27A, ANXA1, AIMP1, PSMC5, SBSN, RPS19, TBL1X, SNRPF, CCT2, WNK1, RAN, SCGB1D2, ZNHIT2, RPS26, PSMD3, VAT1, DDX3X, PSMA3, RPL18A, DYNC1I2, MRPS15, MRPS10, MTMR3, CPSF7, TUBGCP2, BLMH, PSMD2, SF3B6, IGF2BP1, TGM1, P3H3, HRNR, EEF1D, DSC1, ACTB, RPL11, RNF10, CEP55, YTHDF2, AMY1A, EPRS1, RPSA, EXOSC9, DOCK7, TIAL1, GEMIN5, CLPX, LTF, RO60, UBC, H2AC14, CALM1, RPL23, ANXA2, RPS3, CTSD, RFC2, ARHGEF1, GSE1, RPRD1A, NCCRP1, FAM120A, TTK, TIMM44, KLC2, GIGYF1, P3H4, RNASEH2A, ARHGEF6, SMN2, PPP3CA, SEC16A, TCP1, NDUFS2, RPL19, PIP, POLR2B, RCN2, KHSRP, LOC102724971, MRPS23, ENO1, CAPRIN1, RPS20, PTCD3, ALDOA, SMG7, PABPC1, RPS4X, LRCH2, HBA1, MRPL41, EIF3CL, NSF, SMG5, PRDX1, EIF4E, DDX17, PRPF3, HSPA1B, UBR5, H2AC6, POLR1C, RPLP0, MTFR1L, ZWINT, IARS1, RPS14, GARRE1, SPRR2A, H4C1, EIF3C, HSPA5, SNAP47, MRPS9, PSMC4, PFKP, SPRR2B, GAPDH, H2AC11, HAUS7, SF3B3, DDHD1, LGALS7, LSM12, CSNK2B, SIK2, STAU1, TF, AMY1B, ARG1, HAUS3, SPRR2E, SERBP1, JUP, RBM17, LUC7L2, CPSF6, PSMC3, HNRNPA1, HNRNPH1, XRN1, MYLK2, TUBGCP3, MRPS31, ESS2, H2AC7, PSMD6, CCDC85C, LARP1, BPIFA1, LRCH3, TARDBP, EIF4G1, PIK3R1, LCN1, EEF2, GPRASP2, HTATSF1, ESF1, RTCB, SNRPB2, SF3B2, RPS25, PRPF40A, RAVER1, RPS16, YTHDF1, MRPS28, DNAJA2, RDH13, S100A9, CCT5, NDUFAF3, PFKM, MED15, FLG, PPFIBP1, STRN4, HBB, PRPF19, DARS1, TFRC, CLINT1, GTF2I, PRSS2, SMC2, RCN1, PSMD1, KPRP, HSPB1, CAT, RTRAF, MRPS26, PIGR, RUVBL1, AZGP1, RPS23, PPP1R13L, CTTNBP2NL, PPP2R1A, VAC14, THRAP3, DIAPH3, S100A8, NCOA2, EIF3B, MRPS25, TIMM50, CCT3, PRDX2, PSMB2, AKAP8, CKAP5, RPS6, MPHOSPH9, MAP3K7, MCM5, CALM2, SRSF1, PDHA1, MCM7, RPL23A, DAP3, ZBED1, TCF25, HNRNPUL1, CPA4, SHROOM1, UBAP2L, HDAC5, RPL31, DSC3, HSPA9, RPS12, LONP1, DIS3, SRI, DHX15, GSDMA, CASP14, TP53BP2, ARNT, SNRPD2, RPS5, DDB1, HNRNPH3, CAMK2D, PUM1, PSMC6, DDX5, RNF187, CNOT4, SMN1, CALM3, CDK9, SNRPD1, DRG1, OBI1, DSP, ZC3HAV1, H2AC18, ARF1, IGF2BP3, TBL1XR1, HSPD1, OSBPL3, EXOC7, GGCT, TRIM28, HDAC2, CCT8, PRSS3, SF3B1, DHX9, RPL24, MRPS18B, MRPS27, HSP90AA1, MTA2, KDM1A, SART1, RPS3A, NTPCR, GOLGA2, ROCK1, DSG1, STRN3, MRPS7, VIM, HAUS5, DDX1, SPRR2G, RPL38, UBA52, GSTP1, MAPKAPK5, CTPS1, KLK7, PUM2, PSMA7, MRPS35, APOD, MARCKS, SERPINB7, TCEAL4, BAG2, RPLP2, TKT, GTF2F1, P4HA2, ZBTB10, PSMD12, PPP1CA, COPB2, ALB, PJA1, RPS18, P4HA1, H2AC12, IRS4, NPC2, ANKRD40, EIF4ENIF1, CHERP, ABCE1, EXOC6B, OSBP, IGF2BP2, MRPL48, PIAS1, RPS11, DNAJA1, TNIP1, HNRNPF, TRIM11, NONO, GEMIN4, LARP4B, HSD17B4, SPRR2D, CSTA, PUF60, S100A7, MRPS6, SFPQ, ZCCHC3, HNRNPA2B1, DCD, PRPF4, KIF5B, ARF3, EIF3F, MRE11, HNRNPM, MRPL37, H2AC25, EFTUD2, AMY1C, KCTD3, BCR, FUS, RAD50, H2AX, YBX1, LOC102723407, RFC3, RPS27, EXOC4, CST5, MAGED4, RUVBL2, SSBP1, TGM3, CCT4, RPSA2, EEF1A1, RPS7, RBM10, ATP2B1, ATP5F1A, LYZ, MCM3, HNRNPU, PKM, ACTG1, MRPS22, TUBG1, LZTS2, HAUS6, PRPF6, STK26, APBB1, PRPF31, ANKHD1, AMOTL2, TRIM32, AMBRA1, G3BP1, FABP5, ZG16B
Column: 41420_2024_2057_MOESM4_ESM.xlsx-Rep1_G5_1287-1508-Name

Paper: PMC11213948 (part 1 of 2)
